Paper: PMC5814228
Source: Rummagene, which extracts columns of genes from supplementary tables. Genes are given as human symbols even where the study used another organism, and not in the table's order.

Column: oncotarget-09-6499.nxml--mRNA
Caption: makes it a good candidate to test some of its mRNA targets. In Table **4**  MiR-21 miRComb targetsPDCD4PAIP2BSMARCD1SERP1B3GAT2BTG2BCL7AALX4SEC63RNF182ARHGAP24STK40CNTFRNPAS3ABATKLF9EPM2AADCY2PIKFYVESLC16A10
Genes (20): ABAT ADCY2 ALX4 ARHGAP24 B3GAT2 BCL7A BTG2 CNTFR EPM2A KLF9 NPAS3 PAIP2B PDCD4 PIKFYVE RNF182 SEC63 SERP1 SLC16A10 SMARCD1 STK40
